Paper: PMC6365381
Source: Rummagene, which extracts columns of genes from supplementary tables. Genes are given as human symbols even where the study used another organism, and not in the table's order.

Column: 41375_2018_328_MOESM2_ESM.xlsx-cor_to_PC2_new_rotations_top100-Human_Ortholog
Caption: transcript expression, confirming the existence of a single biphenotypic ALL in the mMyc cohort [**1**]  Supplemental Table 1
Genes (166): ADORA2A, ANO6, ANPEP, ANXA4, ARPP21, ARRDC3, ASAP3, ATP11A, ATP6AP1, ATP8B2, BCL11A, BCL11B, BCL6, BLNK, BMP2K, BMPR1B, C1orf174, CAMK1D, CAMK2D, CBLB, CCR9, CD79A, CD79B, CD81, CDH2, CDKL1, CEACAM5, CELF3, CHL1, COBLL1, CPLX2, CRACD, CXCR4, CYRIA, DACH1, DAG1, DCAF10, DCHS1, DEF6, DERL3, DGKA, DGKZ, DIAPH2, DISP3, DLL1, DOK4, EBF1, EHBP1, EPHA7, FAM168A, FAM43A, GAB1, GATA3, GFI1, GFOD2, GMDS, GNAO1, GPR183, GPR4, GRAP2, GYS1, HCK, HIPK2, IGF2BP1, IGFLR1, IGLL5, ITPR1, KIRREL1, KIRREL3, KLF15, LCK, LMO2, LRP1, LRTM2, LSR, LXN, LYL1, LYN, MAG, MALT1, MAP7D1, MAPK8IP3, MAST3, MEF2A, METRNL, MEX3B, MFSD6, MINK1, MPND, MROH1, MXD1, MYO3B, MYT1L, NAP1L1, NEFL, NFATC3, NLGN3, NRP2, NRROS, OPN4, OSBPL6, PACS2, PACSIN3, PARD3, PAX5, PHLDB1, PIK3C3, PLAAT1, PLAC8L1, PLCG2, PLP2, POLM, POU2F2, PRKCE, PRKCH, PRMT2, PTPN11, RAG1, RASGRF2, RBFOX3, RGS18, RHBDF1, RHPN2, RIC8B, RIMS2, RNF19A, RRBP1, RTTN, RUNX3, SATB1, SEMA4D, SEMA6B, SETBP1, SH2D7, SIPA1L1, SIVA1, SKI, SLC16A3, SLC45A1, SLC6A6, SPA17, SPAG9, SPI1, SPRED1, SPTBN1, SSBP2, ST3GAL4, ST6GALNAC2, SUSD1, SWAP70, SYK, TCF7, TENT5C, TMC6, TMEM181, TMEM266, TMSB10, TRAK1, TYK2, UBP1, UNC13B, UNC93B1, ZDHHC2, ZEB2, ZFHX4, ZMAT4

Column: 41375_2018_328_MOESM4_ESM.xlsx-Sheet1-Human_Ortholog
Caption: hMYC/ighz+ B-ALL (orange). Complete gene set and GSEAsig results are provided in Supp. Tables **3**  Supplemental Table 3
Genes (242): ACSBG2, AGAP2, AHR, AKAP1, ALDH16A1, ALDH3B1, ALG13, ANK3, ANO6, ANTXR2, AP1B1, APRT, ARFGAP3, ARHGAP15, ARHGAP24, ARHGAP27, ARHGAP35, ARHGEF18, ARHGEF6, ARL5B, ARRDC3, ATF5, ATP10D, B3GNT7, BAZ2B, BCL11B, BCL6, BHLHE40, BRAF, BTBD10, BTG1, C1orf174, CABIN1, CABLES2, CALM1, CAPG, CARMIL2, CBFA2T3, CBLB, CCR9, CD22, CD226, CD79A, CD8A, CDH2, CHMP2A, CMTR1, COTL1, CSF2RB, CSNK1G1, CSRNP1, CTSL, CXCR4, CXorf38, CYBB, CYFIP1, DAPL1, DCTN1, DDOST, DEF6, DESI2, DGKZ, DLG5, DLL1, DNTTIP2, DOP1B, DTX3L, DTX4, DUSP2, EDEM3, EGR2, EGR3, EIF2B2, EIF4EBP3, ENC1, ERO1B, ESYT2, FABP3, FARS2, FOXK1, FTSJ3, FYB1, GADD45A, GATAD2A, GFI1, GIGYF1, GNAI2, GPR146, GTF3A, HARS1, HDAC4, HDAC7, HDAC9, HDLBP, HEPH, HIVEP2, HOPX, HPS5, HYPK, ID3, IGFLR1, IGLL5, INPP5D, IP6K2, IRS2, ITPR1, JAK2, KLF2, KRI1, KTN1, LAMC3, LCK, LDHA, LMNB1, LMO4, LONRF1, LRRC8A, LRRK1, LY75, LYN, MAG, MAGI3, MAP3K4, MAP3K8, MAPK6, MARK4, MAST3, MCM4, MCRIP2, MDM2, MEF2C, MFGE8, MICAL3, MIDN, MROH1, MRPL2, MRPS35, MX1, MYC, MYCN, MYG1, MYO9B, NAP1L1, NARS1, NBEAL1, NBR1, NCAM1, NCOR2, NEB, NF1, NFXL1, NOC2L, NOP14, NOTCH1, OGDH, OPN1LW, PABPC1, PACSIN2, PFAS, PIK3C3, PIM3, PKM, PLCG1, PLEKHA2, PLEKHH3, POLM, PRKCB, PSAP, PTPRF, RAB8B, RAG1, RASA4, RASGEF1B, RASSF2, RAVER1, RDH10, RFX7, RGS21, RHAG, RIC8B, RIN3, RIOX1, RND2, RNF123, RORA, RRBP1, RRP8, RRP9, RTCB, RUSC2, S1PR2, SATB1, SCRIB, SDAD1, SEMA4D, SETX, SGPL1, SH2D7, SH3BP5, SH3KBP1, SKIL, SLC7A3, SLCO4A1, SLK, SNX19, SNX5, SP2, SQSTM1, STK38, SUCLG2, TAMALIN, TCF7, TFDP2, TIPARP, TKTL2, TLE3, TLK1, TMC7, TMEM263, TOB1, TOX2, TTC14, TXNIP, TYK2, TYW1, UBAP2L, UBP1, UBR2, UNC13B, USP10, USP28, USPL1, UTP14C, UTP3, VPS13C, WAPL, WIPF1, ZC3H12A, ZFHX3, ZNF827, ZNRF1, ZSWIM5
